Paper: PMC12651722
Gene lists read by software from the paper's tables and supplementary files (Rummagene). Names were converted to human gene symbols, whatever the organism studied; row order is not kept.

Column: curroncol-32-00650.nxml-Table_5-Protein
Genes (18): ACAT2, ACOX1, ADH1A, ADH4, ADH5, ADH6, ADSL, ADSS1, AK5, AKR1C4, ECHS1, GLUL, IDH1, NME2, NT5C, NUDT5, PRPS1, PRPS2
